Paper: PMC12658714
Source: Rummagene, which extracts columns of genes from supplementary tables. Genes are given as human symbols even where the study used another organism, and not in the table's order.

Column: ao5c09181.nxml-1-gene_s
Genes (6): EGFR, ERBB2, F3, MET, NECTIN4, TACSTD2

Column: ao5c09181.nxml-3-Brenk_violations
Genes (6): CD276, ERBB2, FOLR1, MUC1, TACSTD2, TPBG

Column: ao5c09181.nxml-3-target
Genes (5): CEACAM5, ERBB3, MET, TACSTD2, VTCN1
